Source: Rummagene, which extracts columns of genes from supplementary tables. Genes are given as human symbols even where the study used another organism, and not in the table's order.

Genes (14): RPS20, RPS25, PSMD1, RPS13, RPS19, RPS5, RPS24, RPS26, RPS15, RPS21, RPS16, RPS17, RPS18, RPS23
Column: bc4c00273.nxml-Table_2-star_copolymer

Paper: PMC11342300
